Paper: PMC6211651 (part 2 of 3)
Gene lists read by software from the paper's tables and supplementary files (Rummagene). Names were converted to human gene symbols, whatever the organism studied; row order is not kept.

Column: supp_gr.231696.117_Supplemental_Data_1.xlsx-Data_1_1-Ensembl_ID
Caption: Supplemental Material
Genes (2058): A1CF, A2ML1, AADAC, AADACL2, AARD, ABCA10, ABCA12, ABCA6, ABCB1, ABCC12, ABCC2, ABCC6, ABCC8, ABCG8, ABHD12B, ABLIM3, ACER2, ACMSD, ACOD1, ACOX2, ACR, ACSM2A, ACSM2B, ACSM3, ACTC1, ACTL8, ACY3, ADAD2, ADAM28, ADAM33, ADAMTS15, ADAMTS19, ADAMTS20, ADAMTS8, ADAMTS9, ADAMTSL1, ADAMTSL4, ADCY5, ADCY8, ADCYAP1R1, ADGRA1, ADGRF1, ADGRF4, ADGRG2, ADGRG5, ADGRG6, ADGRG7, ADH7, ADORA1, ADORA2B, ADRA1A, ADRA1B, ADRA2A, ADRA2C, ADTRP, AFP, AGAP2, AGT, AGTR2, AGXT, AGXT2, AHR, AHSG, AIF1L, AIM2, AJAP1, AK7, AK8, AKAP14, AKAP19, AKR1C1, AKR1C2, ALB, ALDH1A1, ALDH1A3, ALDH1L1, ALDH3A1, ALDOB, ALK, ALKAL1, ALKAL2, ALOX12B, ALOX5, ALOXE3, ALPG, ALPI, ALPK3, ALPL, ALPP, ALX4, AMBP, AMH, AMIGO2, AMOT, ANGPTL1, ANGPTL7, ANK2, ANKFN1, ANKLE1, ANKRD18B, ANKRD30BL, ANKRD40CL, ANKRD45, ANKRD53, ANKS4B, ANKUB1, ANO4, ANPEP, ANXA10, ANXA13, AOC1, AP1S2, APCDD1L, APCS, APOA1, APOA2, APOA4, APOBEC1, APOC3, APOE, APOF, APOH, AQP2, AQP3, AQP4, AQP5, AQP6, AQP8, ARG1, ARHGEF38, ARL14, ARMC3, ARMH1, ARNT2, ARPIN-AP3S2, ARSH, ARSL, ART5, ARX, ASB11, ASB5, ASCL1, ASCL4, ASCL5, ASGR2, ASIC2, ASPA, ASPNAT, ASPRV1, ASRGL1, ATOH1, ATP13A4, ATP13A5, ATP1A4, ATP1B2, ATP2B2, ATP4B, ATP6V0A4, ATP6V1B1, ATP6V1C2, ATP7B, ATRNL1, AVPR1B, AVPR2, AXIN2, AZU1, B3GALT1, B3GNT6, B3GNT7, B4GALNT2, B4GALNT3, BAALC, BAIAP2L2, BCAS1, BCAT1, BCL11B, BCL2L15, BCL2L2-PABPN1, BEST2, BEST3, BEX5, BFSP2, BHMT, BHMT2, BIN1, BIRC7, BMP3, BMP5, BMPR1B, BMX, BNC1, BNIP5, BOC, BPI, BPIFB2, BRINP2, BSND, BST1, BTBD16, BTBD17, BTNL3, BTNL8, C10orf71, C11orf16, C11orf87, C12orf75, C14orf180, C16orf89, C16orf96, C19orf81, C19orf84, C1QL2, C1QL4, C1QTNF4, C1orf87, C22orf15, C2CD4A, C2CD4B, C2orf72, C3, C3orf85, C4A, C4B, C4BPA, C4BPB, C4orf54, C5AR2, C5orf46, C5orf58, C6, C6orf118, C7orf57, C8A, C8B, C8orf34, C9orf152, C9orf50, CA6, CA8, CAB39L, CABCOCO1, CABLES1, CACNA1E, CACNA1G, CACNA1S, CACNG2, CACNG6, CADM1, CALB1, CALCA, CALCB, CALHM3, CALML3, CALML5, CALN1, CAMK1G, CAMK2N1, CAMP, CAPN13, CAPN6, CAPNS2, CAPSL, CARD11, CARNS1, CARTPT, CASKIN1, CASP14, CASQ2, CASR, CATIP, CATSPER1, CBLIF, CBLN1, CCDC146, CCDC148, CCDC154, CCDC160, CCDC17, CCDC170, CCDC180, CCDC190, CCDC198, CCDC33, CCDC40, CCDC74B, CCDC78, CCDC8, CCKAR, CCKBR, CCL11, CCL17, CCL25, CCL28, CCN3, CCNA1, CCR7, CD164L2, CD177, CD36, CD5L, CD68, CDC20B, CDC42EP5, CDH10, CDH15, CDH16, CDH17, CDH22, CDH26, CDH6, CDH8, CDH9, CDHR1, CDHR2, CDHR3, CDHR4, CDHR5, CDO1, CDSN, CELA3A, CELA3B, CEP15, CEP295NL, CERS3, CES1, CES3, CES5A, CFAP100, CFAP107, CFAP157, CFAP161, CFAP210, CFAP221, CFAP276, CFAP43, CFAP45, CFAP46, CFAP52, CFAP54, CFAP57, CFAP61, CFAP65, CFAP73, CFAP74, CFAP77, CFAP90, CFAP91, CFAP95, CFAP96, CFAP99, CFHR2, CFHR3, CFHR5, CFI, CFTR, CGNL1, CHGA, CHIA, CHODL, CHP2, CHRD, CHRM1, CHRNA2, CHRNA6, CHRNA9, CHRND, CHST1, CHST13, CHST4, CHST6, CIART, CIB4, CIBAR2, CIDEA, CIDEB, CIDEC, CIMAP3, CIMIP1, CIMIP2B, CIMIP2C, CIMIP5, CIMIP6, CITED4, CKB, CKMT2, CLC, CLCA2, CLCA4, CLCNKA, CLCNKB, CLDN1, CLDN10, CLDN14, CLDN16, CLDN18, CLDN19, CLDN2, CLDN3, CLDN6, CLDN9, CLEC12A, CLEC12B, CLEC1B, CLEC2B, CLEC4D, CLEC4E, CLEC4F, CLGN, CLIC5, CLMB, CLPSL1, CLPSL2, CLRN3, CLSTN2, CLUL1, CLVS2, CMKLR2, CMYA5, CNGA1, CNGA4, CNMD, CNPY1, CNTNAP4, COBL, COL10A1, COL11A1, COL17A1, COL18A1, COL23A1, COL25A1, COL26A1, COL2A1, COL4A3, COL4A4, COL4A6, COL6A5, COL7A1, COL9A2, COL9A3, COLGALT2, COX4I2, COX6A2, COXFA4L3, CP, CPA1, CPAMD8, CPN1, CPNE6, CPXM1, CPZ, CR1L, CRABP1, CRB2, CRCT1, CREB3L1, CREB3L3, CREB5, CRH, CRHBP, CRIPTO, CROCC2, CROT, CRYAA, CRYAB, CRYBB1, CRYBB2, CRYBG2, CRYGN, CRYM, CSF2, CST1, CST2, CSTA, CTNNA2, CTNND2, CTSE, CTTNBP2, CTXN1, CUBN, CXCL6, CXCR3, CXCR4, CYP17A1, CYP1A2, CYP21A2, CYP24A1, CYP26A1, CYP27A1, CYP27C1, CYP2B6, CYP2C9, CYP2D6, CYP2E1, CYP4B1, CYP4F12, CYP4F22, CYP4F3, CYP4F8, CYP8B1, CYS1, DACT2, DAO, DBH, DBX2, DCAF12L1, DCAF4L2, DCDC1, DCDC2, DCHS2, DCSTAMP, DCT, DDC, DDIT4L, DDX3Y, DEFA5, DEFA6, DEFB1, DEFB4A, DEMA1, DENND2C, DEPTOR, DES, DEUP1, DHRS2, DHRS9, DIPK1B, DIPK1C, DIRAS3, DKK4, DKKL1, DLEC1, DLGAP1, DLK1, DLX2, DLX5, DLX6, DMGDH, DMRT1, DMRT3, DMRTA2, DMTN, DNAAF1, DNAAF3, DNAAF8, DNAH12, DNAH6, DNAH7, DNAH8, DNAH9, DNAI1, DNAI2, DNAI3, DNAI4, DNAI7, DNAJB13, DNAJC22, DNALI1, DNASE1L3, DOK5, DPEP1, DPEP3, DPP4, DPP6, DPPA2, DPYS, DQX1, DRC1, DRC10, DRC2, DRC3, DRC5, DRC7, DRD1, DRICH1, DSC1, DSC3, DSCAML1, DSG1, DSG3, DTHD1, DUOX2, DUOXA1, DUOXA2, DUSP15, DUSP8, DYDC2, DYNLRB2, DYNLT4, EBI3, ECEL1, ECHDC3, ECRG4, EDA, EDARADD, EDN3, EFCAB12, EFEMP1, EFHB, EFHC2, EGFR, EIF1AY, ELAPOR1, ELP3, EMID1, EMX2, EN1, ENAM, ENKUR, ENO4, ENPP2, ENPP3, ENPP7, ENTPD2, ENTPD8, ENTREP1, EPCAM, EPCIP, EPGN, EPHA3, EPHA7, EPHB6, EPHX1, EPHX3, EPOR, ERBB4, EREG, ERFE, ERICH2, ERICH3, ERLN, ERMN, ERVH48-1, ESPN, ESPNL, ESR1, ETNPPL, EVPL, EVX1, EYA2, EZHIP, F10, F11, F2, F5, F7, FABP1, FABP2, FABP3, FABP4, FABP5, FADS6, FAIM2, FAM107A, FAM110B, FAM124A, FAM133A, FAM135B, FAM149A, FAM167A, FAM171A1, FAM171A2, FAM181A, FAM186A, FAM20A, FAM20C, FAM216B, FAM221B, FAM25A, FAM43B, FAM81B, FAT2, FBN3, FBXO2, FBXO27, FBXO40, FCN2, FCRL2, FCRL6, FCRLA, FCRLB, FER1L5, FER1L6, FERMT1, FEZ1, FFAR1, FGA, FGB, FGF11, FGF17, FGF18, FGF19, FGF20, FGF21, FGF5, FGF9, FGFBP1, FGFR1, FGFR3, FGFR4, FGFRL1, FGG, FGL1, FIGNL2, FLG2, FMN1, FMO2, FOLH1, FOLR1, FOLR3, FOXA1, FOXA2, FOXC2, FOXE1, FOXG1, FOXI2, FOXI3, FOXJ1, FOXL1, FOXN1, FOXP2, FOXS1, FREM1, FREM2, FREM3, FRMD1, FRMD6, FRMPD1, FST, FSTL4, FTCD, FTCDNL1, FUT2, FXYD2, FXYD3, FYB2, FZD8, G6PC1, G6PC2, GABBR2, GABRA2, GABRG1, GABRP, GAD1, GADD45G, GAL3ST1, GAL3ST2, GAL3ST3, GALNT1, GALNT16, GALNT17, GALNT5, GALNT9, GALNTL6, GALR1, GARIN5A, GATA3, GATA4, GATA5, GBA3, GBP6, GC, GCGR, GCK, GCM1, GCNT1, GCNT3, GCNT4, GCOM1, GCSAM, GDA, GDAP1L1, GDF5, GDF6, GDPD2, GDPD3, GDPD5, GFAP, GFRA1, GFRA2, GFRA3, GGT1, GGTA1, GGTLC1, GJB1, GJB2, GJB3, GJB4, GJB5, GJB6, GJD3, GKN1, GLDC, GLIS3, GLRA3, GLT1D1, GLYATL1, GLYATL2, GLYCTK, GMNC, GMPR, GNA15, GNG8, GNMT, GP2, GPAT2, GPBAR1, GPC5, GPCPD1, GPD1, GPER1, GPM6B, GPR12, GPR137C, GPR141, GPR150, GPR17, GPR22, GPR35, GPR37L1, GPR55, GPR68, GPR78, GPR83, GPR87, GPR88, GPT, GPX2, GRAMD1B, GRB14, GREB1, GREM1, GREM2, GRHL1, GRHL3, GRIA1, GRIA2, GRIK3, GRIK5, GRIN2B, GRK1, GRM8, GRPR, GSC, GSDMA, GSDMC, GSTA3, GSTM1, GSTM5, GSX1, GTSF1, GTSF1L, GUCA2A, GUCA2B, H1-3, H1-4, H1-5, H2AC20, H2AC21, H2BC13, H2BC18, H2BC4, H3C13, H4C3, HABP2, HAO1, HAPLN3, HAS2, HAS3, HAVCR1, HBA1, HBEGF, HCAR1, HCAR2, HCAR3, HCN1, HDAC9, HEPHL1, HES6, HEY2, HGD, HGFAC, HHATL, HHLA2, HKDC1, HLA-DMB, HLA-G, HMGCS2, HNF1A, HNF4A, HOATZ, HOGA1, HOMER2, HOPX, HOXA1, HOXA13, HOXB5, HOXB6, HOXB8, HOXB9, HOXC13, HP, HPGD, HPN, HPR, HPX, HRG, HS3ST4, HSD17B2, HSPA12A, HTR2C, HTR3A, HTR3B, HTR4, HTR7, HUNK, HYDIN, IDO1, IDO2, IFITM1, IFITM10, IFITM2, IFITM5, IGF1, IGFALS, IGFBP2, IGFL1, IGFL2, IGFL3, IGFN1, IGLL1, IGLL5, IGSF23, IHH, IKZF2, IL12RB2, IL17RD, IL19, IL1A, IL1RAPL2, IL1RN, IL20RB, IL32, IL33R, IL36G, IL36RN, IL4I1, IL5RA, IL9R, IMPG2, INA, INHBA, INHBB, INHBE, INKA1, INPP4B, INSL4, INSRR, IQCN, IQGAP2, IQUB, IRAG2, IRAK2, IRX1, IRX4, IRX6, ISG20, ISLR2, ISX, ITGA2, ITGBL1, ITIH1, ITIH2, ITLN2, ITPRID1, IVL, JMJD7, JSRP1, KANK4, KASH5, KAZALD1, KCNA2, KCNA5, KCNC3, KCNE1, KCNE5, KCNG3, KCNH2, KCNH3, KCNH4, KCNH6, KCNIP3, KCNJ10, KCNJ15, KCNJ16, KCNJ3, KCNJ4, KCNK15, KCNMB2, KCNQ4, KCNQ5, KCNRG, KCP, KCTD4, KCTD8, KDM5D, KHDRBS2, KIAA1210, KIAA2012, KIF12, KIF19, KIF1A, KIF25, KIF6, KIRREL3, KISS1R, KLF1, KLHDC7B, KLHDC8A, KLHL1, KLHL14, KLHL30, KLHL34, KLK3, KLK4, KLKB1, KNDC1, KNG1, KPRP, KRT1, KRT10, KRT13, KRT14, KRT15, KRT16, KRT17, KRT2, KRT20, KRT23, KRT3, KRT31, KRT4, KRT5, KRT6A, KRT6B, KRT6C, KRT7, KRT75, KRT77, KRT78, KRT79, KRT80, KRT84, KRTAP5-1, KRTDAP, KYNU, L1CAM, LAMA1, LBP, LCE3A, LCE3D, LCE3E, LCN10, LCN12, LCN2, LCN8, LCNL1, LCT, LDLRAD1, LEF1, LEFTY1, LEFTY2, LGALS12, LGALS2, LGALS7, LGALS7B, LGR5, LGR6, LGSN, LHFPL7, LHX5, LIN28A, LINGO1, LINGO4, LIPH, LIPK, LIX1, LMAN1L, LMO1, LMO3, LOC124900286, LOC124903372, LONRF2, LORICRIN, LOXHD1, LPAR5, LPO, LRCOL1, LRFN2, LRIG1, LRP2, LRRC10B, LRRC17, LRRC18, LRRC19, LRRC2, LRRC26, LRRC31, LRRC36, LRRC3B, LRRC4, LRRC43, LRRC46, LRRC66, LRRC71, LRRC75B, LRRK2, LRRN2, LRRN4, LRRTM1, LRTM2, LTB, LTF, LUZP2, LY6D, LY6G6D, LY6G6F-LY6G6D, LYG2, LYLDT1, LYPD1, LYPD2, LYPD3, LYPD5, LZTS3, M1AP, MAB21L2, MAB21L3, MAFA, MAG, MAGEA8, MAGEB2, MAGEC1, MAN1C1, MAOA, MAP1LC3A, MAP1LC3C, MAP2K6, MAP3K15, MAP3K19, MAPK15, MAPK8IP1, MARCHF10, MARCHF4, MAT1A, MATN1, MCCD1, MDFIC, MDH1B, MEGF11, MEIS1, MEOX1, MEP1A, MESP1, MESP2, METTL24, MGAM, MGAM2, MIA, MIOX, MLXIPL, MME, MMP1, MMP13, MMP20, MMP7, MMP8, MMRN2, MOGAT3, MORN5, MOV10L1, MPZL2, MRGPRX3, MROH2A, MROH9, MS4A8, MSANTD1, MSI1, MSLN, MSTN, MSX1, MT1A, MT3, MUC1, MUC12, MUC13, MUC16, MUC17, MUC19, MUC5AC, MUC5B, MUC6, MUC7, MUCL1, MYBPC1, MYBPC2, MYBPH, MYCBPAP, MYCL, MYEF2, MYH6, MYH7, MYH7B, MYL2, MYL3, MYLK3, MYMX, MYO1A, MYO7B, MYOC, MYOM3, MYRF, MYRIP, MYT1, MYT1L, MZB1, NAPSA, NAT8, NCALD, NCAM1, NCAM2, NCCRP1, NCMAP, NDP, NDST3, NECTIN1, NECTIN4, NEFH, NEK5, NELL1, NET1, NETO1, NEU4, NEURL3, NEUROD1, NEUROD2, NEXMIF, NFE2, NGB, NGFR, NHERF2, NHLH2, NHLRC4, NIPAL1, NIPAL4, NKAIN2, NKAIN4, NKD1, NKX6-2, NKX6-3, NLGN4Y, NME5, NME9, NMUR2, NNAT, NOS1, NOTUM, NOXA1, NPAS3, NPAS4, NPC1L1, NPDC1, NPFFR1, NPFFR2, NPHS1, NPIPB5, NPR1, NPR3, NPTX2, NPW, NPY4R, NPY5R, NR0B2, NR2E1, NR5A2, NRAP, NRCAM, NRG1, NRG3, NRK, NRTN, NSG2, NTN1, NTRK1, NUDT4B, NUPR2, NWD1, NXNL2, NXPE1, NXPE2, NXPE4, OBP2A, OBP2B, OCA2, ODAD1, ODAD2, ODAD3, ODAD4, ODAM, OGDHL, OLFM4, OLIG2, OMG, ONECUT3, OPALIN, OPCML, OPRK1, OPRPN, OR13A1, OR2W3, OR7D2, ORM1, ORM2, OSR1, OTC, OTOA, OTOF, OTOG, OTOP3, OTOS, OVCH2, OVGP1, OXTR, P2RX3, PACSIN1, PADI2, PADI3, PAEP, PAGE4, PAGE5, PAH, PALM, PARVG, PAX2, PAX5, PAX7, PAX8, PCDH19, PCDHA12, PCDHA6, PCDHA9, PCDHAC1, PCDHAC2, PCDHB3, PCDHGC5, PCK1, PCP2, PCP4L1, PCSK1N, PDCD1, PDCL2, PDE10A, PDE11A, PDE3A, PDE6A, PDE6G, PDIA2, PDYN, PDZK1, PDZK1IP1, PEBP4, PEG3, PENK, PERP, PF4V1, PGC, PGGHG, PGLYRP3, PGLYRP4, PGR, PHF21B, PHOSPHO1, PHOX2A, PHYHD1, PHYHIPL, PIERCE1, PIGR, PIK3C2G, PILRA, PIM1, PIP, PKD1L2, PKD2L1, PKDCC, PKHD1, PKHD1L1, PKIA, PKLR, PKP1, PLA1A, PLA2G12B, PLA2G2A, PLA2G2D, PLA2G2F, PLA2G4D, PLA2G4E, PLAAT2, PLAAT5, PLAT, PLAU, PLCB4, PLCH1, PLCH2, PLCXD2, PLD5, PLEKHB1, PLEKHS1, PLG, PLPPR5, PLXNA4, PM20D1, PNLDC1, PNLIP, PNLIPRP1, PNLIPRP3, PNMA3, PNMA8A, PNOC, PNPLA1, PNPLA3, PNPLA5, PODXL, POF1B, POMC, PON1, POSTN, POU2AF2, POU3F1, POU3F3, PPARG, PPIL6, PPM1N, PPP1R1A, PPP1R1B, PPP1R3C, PPP1R42, PPP2R2B, PRAME, PREX2, PRKAA2, PRKCG, PRLHR, PRLR, PRNP, PRODH2, PROK2, PROM1, PRPH, PRR15L, PRR9, PRRX2, PRSS35, PRSS56, PRSS57, PRTN3, PSAPL1, PSCA, PSORS1C2, PTCH2, PTCHD1, PTGDS, PTGER1, PTGER4, PTGES, PTGS2, PTH1R, PTHLH, PTK6, PTP4A3, PTPRCAP, PTPRJ, PTPRQ, PTPRR, PTPRT, PTPRZ1, PYY, PZP, QPRT, QRFPR, RAB27B, RADX, RAET1E, RAET1G, RAG2, RAI2, RANBP17, RAPGEFL1, RASD1, RASGEF1C, RBFOX1, RBM24, RBP1, RBP2, RBP4, RDH10, RDH12, RDH16, REC8, REG1A, REG3A, REG3G, REM2, REN, RERGL, RET, RETREG1, RFX4, RGN, RGR, RGS22, RGS7BP, RHBDL2, RHBG, RHOV, RHOXF1, RIBC1, RIMBP2, RIMKLB, RIMS4, RIPPLY1, RIPPLY2, RLBP1, RNASE7, RND2, RNF128, RNF150, RNF180, RNF183, RNF186, RNF212, RNF222, ROBO2, ROPN1L, RORC, ROS1, RP1, RPE65, RPS4Y1, RSPH1, RSPH14, RSPH4A, RSPH6A, RSPH9, RSPO3, RTL1, RUBCNL, RUFY4, RXFP1, RXFP4, RXRG, S100A1, S100A12, S100A14, S100A2, S100A6, S100A7, S100A7A, S100A8, S100A9, S100P, S100Z, S1PR2, S1PR5, SAA2-SAA4, SAA4, SACK1A, SACK1B, SACK1C, SALL1, SAMD13, SARDH, SAXO4, SBSN, SBSPON, SCGB1D1, SCGB1D2, SCGB1D4, SCGB2A1, SCGB2A2, SCGB3A1, SCGB3A2, SCGN, SCN1A, SCN2A, SCN3A, SCRT2, SCTR, SCUBE3, SDC1, SDR16C5, SDR9C7, SEC14L3, SEC14L6, SELENBP1, SEMA3B, SEMA5B, SERPINA1, SERPINA11, SERPINA12, SERPINA3, SERPINA4, SERPINA5, SERPINA6, SERPINA7, SERPINB10, SERPINB11, SERPINB12, SERPINB13, SERPINB2, SERPINB3, SERPINB4, SERPINB5, SERPINB7, SERPINE1, SERPINI2, SERTM1, SERTM2, SEZ6L, SFN, SFRP5, SFTA2, SFTPA2, SFTPB, SFTPC, SGK2, SH2D5, SH3BP1, SH3TC2, SHH, SHISA3, SHISA6, SHISA9, SHROOM3, SI, SIAH3, SIGLEC14, SIGLEC6, SIK1, SIX2, SLC10A1, SLC10A4, SLC10A6, SLC12A1, SLC12A3, SLC13A2, SLC13A5, SLC14A1, SLC14A2, SLC16A12, SLC16A7, SLC17A1, SLC17A2, SLC17A3, SLC17A4, SLC17A8, SLC18A1, SLC18A3, SLC19A3, SLC1A6, SLC22A11, SLC22A12, SLC22A16, SLC22A31, SLC22A6, SLC22A7, SLC22A8, SLC22A9, SLC23A1, SLC24A4, SLC25A29, SLC25A35, SLC25A45, SLC25A48, SLC26A2, SLC26A3, SLC26A7, SLC28A2, SLC29A4, SLC2A2, SLC31A2, SLC34A2, SLC37A2, SLC38A3, SLC38A5, SLC38A8, SLC39A12, SLC39A2, SLC39A5, SLC3A1, SLC43A1, SLC44A5, SLC46A2, SLC47A1, SLC4A1, SLC51B, SLC5A1, SLC5A4, SLC5A7, SLC5A8, SLC5A9, SLC6A12, SLC6A13, SLC6A16, SLC6A19, SLC6A20, SLC7A11, SLC7A3, SLC7A9, SLC9C2, SLCO1B1, SLCO5A1, SLIT2, SLITRK1, SLITRK2, SLITRK3, SLITRK6, SLPI, SLURP1, SMIM1, SMIM18, SMIM24, SMIM32, SMIM34, SMIM43, SMLR1, SMO, SMPDL3B, SMTNL2, SMYD1, SNAI2, SNCB, SNCG, SNORC, SNTB1, SNTG1, SNTN, SNX31, SOAT2, SOBP, SORBS2, SORCS1, SORCS3, SOST, SOSTDC1, SOX1, SOX10, SOX14, SOX15, SOX17, SOX3, SOX5, SOX6, SP5, SP6, SP8, SP9, SPAG8, SPATA4, SPDEF, SPDYC, SPEF1, SPEF2, SPHKAP, SPINK1, SPINK13, SPMIP6, SPMIP8, SPOCD1, SPOCK2, SPRR1A, SPRR1B, SPRR2A, SPRR2B, SPRR2D, SPRR2E, SPRR2F, SPRR2G, SPRR3, SPRR4, SPRY3, SPTSSB, SPX, SRARP, SRPK3, SRPX2, SRRM3, SRSF12, SST, SSTR1, ST18, ST3GAL5, ST6GAL1, ST6GALNAC1, ST8SIA3, ST8SIA5, ST8SIA6, STAC2, STK32A, STK33, STMN2, STMN4, STMND1, STOML3, STPG3, STRA6, STRA8, STRIT1, STUM, STX18, STX19, STXBP6, SULT1C2, SULT1C4, SULT1E1, SULT2A1, SUSD2, SUSD3, SYBU, SYCE1L, SYNM, SYT13, SYT6, SYT8, SYT9, SYTL5, TAC3, TACR1, TAS1R1, TBATA, TBL1Y, TBX1, TBX10, TBX2, TBX3, TBX4, TBX5, TBX6, TCAF2, TCF21, TCF7L1, TCL1B, TCN1, TCP10L, TDRD1, TEC, TEKT1, TEKT2, TEKT3, TEKT4, TENM2, TF, TFF3, TGM1, TH, THBD, THBS2, THEM5, THPO, THRSP, THSD4, THSD7B, TIFAB, TIMD4, TIMP3, TINAG, TINAGL1, TINCR, TJP3, TLCD3B, TLDC2, TLE1, TLX1, TM4SF19, TM4SF20, TM4SF4, TM4SF5, TMC3, TMC5, TMC7, TMEM100, TMEM125, TMEM132D, TMEM151B, TMEM154, TMEM169, TMEM176A, TMEM176B, TMEM178A, TMEM190, TMEM196, TMEM213, TMEM215, TMEM232, TMEM252, TMEM26, TMEM40, TMEM45A, TMEM72, TMEM82, TMOD1, TMPRSS11A, TMPRSS11D, TMPRSS11E, TMPRSS11F, TMPRSS3, TMPRSS6, TMSB4Y, TMT1A, TNF, TNFRSF17, TNFRSF19, TNFRSF21, TNFSF14, TNMD, TNNC1, TNNI2, TNNT3, TNS4, TOGARAM2, TP63, TPBGL, TPH1, TPPP3, TPSD1, TRARG1, TREH, TREML2, TRH, TRIM10, TRIM15, TRIM29, TRIM50, TRIM55, TRIM7, TRIM71, TRIM72, TRPA1, TRPM1, TRPM8, TRPS1, TSHR, TSLP, TSNAXIP1, TSPAN8, TTC16, TTC29, TTC9B, TTLL10, TTLL2, TTLL6, TTLL9, TUBA3C, TUBA3D, TUBA4B, TUBAL3, TUNAR, TWIST2, UBQLNL, UCN2, UCN3, UGT1A1, UGT1A10, UGT1A7, UGT2A3, UGT2B17, UGT2B28, UGT2B4, UGT2B7, UGT3A1, UGT8, ULBP2, UMODL1, UNC5A, UNC5D, UNC93A, UPB1, UPK1A, UPK1B, UPK2, UPK3A, UPK3B, UPP2, UROC1, USH1C, USP9Y, UTS2R, UTY, VASN, VAX2, VEPH1, VGLL1, VGLL3, VIL1, VIM, VIT, VNN1, VNN2, VPS37D, VSIG10L, VSIG2, VSIG8, VSNL1, VTCN1, VWA3A, VWA3B, VWA5B1, VWA5B2, VWA7, WDR38, WDR49, WDR72, WDR86, WDR93, WFDC12, WFDC2, WFDC5, WFIKKN2, WHRN, WIF1, WNK3, WNT11, WNT7A, WNT7B, WSCD2, WT1, XIRP2, XKR4, XPNPEP2, XYLT1, YBX2, ZBBX, ZBED3, ZFP92, ZFY, ZGLP1, ZIC1, ZMYND10, ZNF365, ZNF385B, ZNF467, ZNF474, ZNF486, ZNF503, ZNF667, ZNF750, ZNF804B, ZNF98, ZPLD1, ZSCAN1, ZSCAN4

Column: supp_gr.231696.117_Supplemental_Data_1.xlsx-Data_1_2-Gene_name
Caption: Supplemental Material
Genes (201): A4GNT, ACTN2, ADAMDEC1, ADGRB1, ADH1C, AGO1, ALDH3A1, ALKAL2, APLP1, APOBEC3B, ARG2, ARPP21, ATP1A2, BARX2, BCAN, BEGAIN, BEX1, BMP7, BNC2, C2CD4A, CABCOCO1, CACNA2D3, CACNB4, CADM2, CALY, CAMK2B, CCDC181, CCL19, CCNE2, CD207, CDC20B, CDH12, CDH17, CDH18, CEACAM7, CHGA, CITED1, CLEC18C, CLMB, COL24A1, COL6A5, COMP, CPB1, CRLF1, CRTAC1, CST1, CTAG2, CXCL1, CXCL2, CXCL3, CYP24A1, CYP2W1, DCC, DGKG, DHRS2, DMBT1, DPF1, DPYSL5, DRC11, DUSP9, EFNA2, EGR3, ELF3, ELOVL2, ENPP6, EPCAM, EPHX3, FDCSP, FER1L5, FGF19, FLNC, FOS, FOSB, GC, GP2, GTSF1, HAS1, HBE1, HORMAD1, HTRA3, IER3, IGFALS, IGLON5, IL1A, ITGA2B, JUNB, KLK10, KLK4, KNDC1, KRT19, KRT5, KRT6B, KRT81, LCN2, LGR6, LRRTM4, LTB, LTK, LYPD2, MAFF, MAGEA8, MGAT3, MGAT5B, MIA, MMP1, MN1, MNX1, MT1M, MUC2, MUC3A, NALCN, NAT2, NCAM1, NEK10, NGFR, NLRP1, NLRP2, NME5, NOL4, NPAS3, NPTXR, NR2F2, OLFM1, OTOGL, PAGE1, PAGE2, PAGE2B, PAK3, PAX6, PCBP3, PCDHB3, PCDHGB4, PCSK1N, PCYT1B, PGC, PKD1L1, PLA2G2A, PLCH2, PNMA5, PNMA8A, POTEF, POU3F3, PPP4R4, PRRT4, PRSS56, PTH1R, RASL11B, RFLNA, RNF157, RPL3L, RTBDN, S100A12, S1PR4, SBSN, SCGB1A1, SCGB2A1, SCUBE3, SERPINA3, SEZ6, SIGLEC6, SLC30A2, SLC30A3, SLC6A17, SLC7A4, SORCS1, SOX11, SOX2, SOX3, SPINK1, SPSB4, SST, SSUH2, STK31, SYT8, TACSTD2, TAFA5, TBX1, TDRD12, TMC5, TMEM132B, TMEM151A, TMEM179, TMEM59L, TMEM72, TMPRSS4, TNF, TOX, TPSG1, TRIM31, TRIM67, UGT2B17, UPK3B, VSIG10L, VWC2, WNT2B, ZAP70, ZC3H12A, ZNF208, ZNF486, ZNF540, ZNF675

Column: supp_gr.231696.117_Supplemental_Data_1.xlsx-Data_1_2-Ensembl_ID
Caption: Supplemental Material
Genes (203): A4GNT, ACTN2, ADAMDEC1, ADGRB1, ADH1C, AGO1, ALDH3A1, ALKAL2, APLP1, APOBEC3B, ARG2, ARPP21, ATP1A2, BARX2, BCAN, BEGAIN, BEX1, BMP7, BNC2, C2CD4A, CABCOCO1, CACNA2D3, CACNB4, CADM2, CALY, CAMK2B, CCDC181, CCL19, CCNE2, CD207, CDC20B, CDH12, CDH17, CDH18, CEACAM7, CHGA, CITED1, CLEC18C, CLMB, COL24A1, COL6A5, COMP, CPB1, CRLF1, CRTAC1, CST1, CTAG2, CXCL1, CXCL2, CXCL3, CYP24A1, CYP2W1, DCC, DGKG, DHRS2, DMBT1, DPF1, DPYSL5, DRC11, DUSP9, EFNA2, EGR3, ELF3, ELOVL2, ENPP6, EPCAM, EPHX3, FDCSP, FER1L5, FGF19, FLNC, FOS, FOSB, GC, GP2, GTSF1, HAS1, HBE1, HORMAD1, HTRA3, IER3, IGFALS, IGLON5, IL1A, ITGA2B, JUNB, KLK10, KLK4, KNDC1, KRT19, KRT5, KRT6B, KRT81, LCN2, LGR6, LRRTM4, LTB, LTK, LYPD2, MAFF, MAGEA8, MGAT3, MGAT5B, MIA, MMP1, MN1, MNX1, MT1M, MUC2, MUC3A, NALCN, NAT2, NCAM1, NEK10, NGFR, NLRP1, NLRP2, NME5, NOL4, NPAS3, NPTXR, NR2F2, OLFM1, OR51B5, OTOGL, PAGE1, PAGE2, PAGE2B, PAK3, PAX6, PCBP3, PCDHB3, PCDHGB4, PCSK1N, PCYT1B, PGC, PKD1L1, PLA2G2A, PLCH2, PNMA5, PNMA8A, POTEF, POU3F3, PPP4R4, PRRT4, PRSS56, PTH1R, RASL11B, RNF157, RPL3L, RTBDN, S100A12, S1PR4, SBSN, SCGB1A1, SCGB2A1, SCUBE3, SEPTIN14, SERPINA3, SEZ6, SIGLEC6, SLC30A2, SLC30A3, SLC6A17, SLC7A4, SORCS1, SOX11, SOX2, SOX3, SPINK1, SPSB4, SST, SSUH2, STK31, STYXL2, SYT8, TACSTD2, TAFA5, TBX1, TDRD12, TMC5, TMEM132B, TMEM151A, TMEM179, TMEM59L, TMEM72, TMPRSS4, TNF, TOX, TPSG1, TRIM31, TRIM67, UGT2B17, UPK3B, VSIG10L, VWC2, WNT2B, ZAP70, ZC3H12A, ZNF208, ZNF486, ZNF540, ZNF675

Column: supp_gr.231696.117_Supplemental_Data_1.xlsx-Data_1_3-Gene_name
Caption: Supplemental Material
Genes (795): AADAC, ABCA12, ABCB11, ABCC12, ACAT1, ACSBG2, ACVR2B, ADAMTS18, ADAMTS19, ADAMTS20, ADAMTS3, ADGRG7, ADH1C, ADH7, AFM, AFP, AGBL2, AGPAT4, AGR2, AGXT2, AHCYL1, AHSG, AICDA, AIRE, AK1, AK9, AKR7A3, ALAD, ALDH1B1, ALDH2, ALDH6A1, ALDOB, ALOX15, AMZ1, ANKLE1, ANKRD1, ANKRD30A, ANKRD30B, ANKRD30BL, APC2, APLP1, APOA1, APOA5, APOB, APOBEC2, APOC3, AQP8, ARHGEF19, ARID3A, ARID3B, ARMC3, ARPP21, ARX, ASCL1, ASCL5, ASIC4, ASPRV1, ASTN1, ASXL3, ATCAY, ATP10B, ATP1A2, ATP1B1, B3GALT5, B3GAT2, B3GNT6, BAG1, BAG3, BBOX1, BCL3, BHLHE22, BRCC3, BRDT, BRME1, BSPRY, BTNL2, C10orf67, C11orf87, C12orf42, C18orf54, C19orf12, C1QL1, C1orf105, C1orf74, C2CD4A, C8B, C8orf33, CA12, CACNA1E, CACNA1S, CACNG3, CACNG7, CADM2, CAMK1G, CAMKV, CAPN8, CAPRIN2, CASR, CAVIN4, CBR1, CBX2, CCDC158, CCDC17, CCDC181, CCDC188, CCDC3, CCDC39, CCDC73, CCDC81, CCDC85C, CCKAR, CCKBR, CCL7, CCNE1, CCNP, CDC20B, CDH10, CDH18, CDH2, CDH9, CDHR4, CDKAL1, CEACAM1, CEACAM5, CEACAM6, CELA3A, CELF3, CENPE, CEP295NL, CEP89, CEP97, CFAP107, CFAP47, CFHR1, CFHR2, CFHR5, CHP1, CHRNA1, CIDEA, CITED1, CLDN10, CLDN19, CLDN6, CLEC18B, CLEC18C, CLEC2L, CLEC3A, CLSPN, CLVS2, CNBD2, CNIH2, CNR1, CNTF, CNTN2, CNTN5, CNTNAP4, CNTNAP5, COL11A2, COL28A1, COL2A1, COL9A1, COL9A2, COQ10B, COX18, CPB2, CPNE9, CRABP2, CRB1, CROCC2, CSMD3, CSPG5, CSRNP1, CSRP2, CTSK, CTSV, CUX2, CX3CL1, CXCL11, CXXC4, CYC1, CYP2B6, CYP2E1, CYP2W1, CYP4F3, CYP7A1, DAW1, DCAF12L2, DCAF4L2, DCC, DCD, DCN, DCPS, DCX, DEPDC1, DGKB, DIO2, DISP3, DKK1, DLX1, DLX2, DMBT1, DMC1, DNAH8, DNMT3A, DPF1, DPYSL5, DRC7, DRD2, DSG1, DTNA, E2F7, EBF3, ECHS1, EFCAB13, EFCAB7, EFCAB8, EFHB, EGFR, EID2B, ELAVL2, ELAVL3, ELAVL4, ELF3, ELOVL3, EME1, EMILIN3, ENDOU, ENTPD2, EPCAM, EPHA7, ERBB2, ERC2, ERVH48-1, EZH2, EZHIP, F2, F9, FAAP24, FABP7, FAH, FAM133A, FAM168A, FAM171A2, FAM184A, FAM217A, FAM3D, FAM81B, FAM9C, FAT2, FAT3, FBLN7, FBXO43, FDX1, FGA, FGB, FGF19, FGG, FLACC1, FMO3, FOXN1, FPGS, FRMPD2, FRMPD4, FSCN1, FSIP2, FSTL5, FXN, G6PC1, GABRB1, GABRG2, GABRP, GABRR1, GALNT9, GALR2, GAP43, GDF11, GDPD4, GFAP, GFUS, GHITM, GLB1L3, GLIPR1L1, GLS2, GNRHR, GOLGA6L7, GOT1, GPAT3, GPATCH1, GPC2, GPER1, GPR61, GPR62, GPR83, GPRC6A, GPT, GRB7, GRIA2, GRID2, GRK1, GRM1, GRM3, GRM4, GSDME, GSG1L, GSG1L2, GSR, GSX1, H1-4, HACE1, HAPLN2, HAS3, HAUS5, HBA2, HBB, HBE1, HFM1, HIC2, HJV, HMGA2, HPS4, HRC, HSD17B3, HSDL1, HSPA9, HTR2C, HTR4, ICE1, IGDCC3, IGF2BP1, IGF2BP3, IGLL1, IL11RA, IL13RA2, IL17B, IL1A, IL1RAPL1, IL23R, IL36G, IMPG2, INSIG1, INTU, IP6K3, IQCC, ISM2, ITIH2, IVD, IVL, IYD, KCNA6, KCNB2, KCNC1, KCNJ9, KCNT2, KCTD16, KDM5D, KHDC1, KHDC1L, KIAA2012, KIF17, KIF1A, KLF9, KLK2, KNTC1, KPNA5, KPTN, KRT13, KRT20, KRT31, KRT6C, KRT75, KRT83, KRT84, KRTDAP, LAMA3, LARGE2, LCN2, LCN8, LECT2, LGALS7, LGI1, LGI3, LHX3, LHX9, LIN28B, LMAN1L, LOXHD1, LRFN5, LRIG1, LRRC37B, LRRC69, LRRC7, LRRC71, LRRTM2, LRRTM4, LUM, LVRN, LYPD1, MAFA, MAGEA10, MAGEA11, MAGEA4, MAGEA8, MAGEB17, MAGEB2, MAGEC1, MAGEE2, MAP3K7, MCCC2, MCF2, MCF2L2, MDGA2, MEOX2, MEX3A, MFSD2B, MGAT4C, MIEN1, MIMS2, MLC1, MLLT11, MMP7, MMS22L, MOBP, MOG, MPL, MPZ, MROH9, MSX1, MT3, MUC17, MUC19, MUC2, MUC21, MUSK, MYH1, MYH6, MYH8, MYLK3, MYO1H, MYO7B, MYO9B, MYOZ3, MYPN, MYT1L, NAA11, NAALAD2, NAALADL1, NARF, NASP, NAT16, NDN, NDUFV2, NEFM, NELL2, NEUROD1, NEUROG2, NFKBIE, NIPAL2, NKX6-2, NKX6-3, NLRP1, NLRP11, NLRP4, NOL4, NOTUM, NPAS4, NPFFR2, NPIPB11, NPSR1, NPY, NQO1, NRXN1, NUP210L, NXPE1, ODAD3, ODAD4, OLFM3, OLFM4, OMD, OPALIN, OPCML, OR7D2, ORM2, OSBP2, OTOG, OTOGL, OTP, P2RX2, P2RX3, PABPC5, PAGE2, PAGE5, PASD1, PCBD1, PCDH1, PCDH15, PCDHA1, PCDHB3, PCDHB6, PCP2, PDE6A, PDHA1, PDZD7, PEX5L, PGA3, PGAP3, PGBD1, PGC, PGF, PGLYRP4, PHF24, PHYHIPL, PIGR, PIWIL1, PIWIL2, PLA2G4E, PLAC1, PLAG1, PLAT, PLCG1, PLD3, PLEKHG4B, PLPPR1, PMFBP1, PNMA5, PNPLA4, POP4, POU3F1, POU3F2, POU5F2, PPA1, PPP4R3C, PRR19, PRSS38, PSD2, PSG6, PSMC3IP, PSORS1C2, PTGER1, PTPRH, PURG, PYY, RAB17, RAC3, RAG2, RAPSN, RARRES1, RECQL, REEP5, REG3A, REG3G, RFX4, RGR, RGS17, RGS3, RGS7, RGSL1, RIDA, RIPPLY1, RIT2, RNASEH2A, RND1, RNF17, RNF170, RORB, RP1L1, RPGRIP1, RPL3L, RTBDN, RTL1, RTTN, RYR2, S100A2, S100PBP, SACK1C, SAGE1, SBK1, SCML2, SCN2A, SCP2, SCRT2, SDHD, SDR9C7, SDS, SEC61G, SELENOV, SEMA5B, SEMA6C, SERPINA12, SERPINA5, SERPINB12, SERPINB13, SERPINC1, SFTPC, SHANK2, SHISA7, SHISA8, SHROOM1, SI, SIM1, SKOR1, SKP2, SLC13A1, SLC17A2, SLC1A1, SLC1A6, SLC22A12, SLC22A6, SLC22A8, SLC25A25, SLC27A6, SLC29A4, SLC30A10, SLC30A3, SLC31A1, SLC32A1, SLC35C1, SLC35F4, SLC36A2, SLC38A8, SLC39A12, SLC60A1, SLC67A1, SLC6A15, SLC6A20, SLC7A10, SLC9C1, SLCO4C1, SLIT1, SLITRK1, SMC1B, SMLR1, SNTG1, SNX12, SOAT2, SOD1, SOHLH2, SORCS1, SORCS3, SOX10, SOX11, SOX15, SOX21, SOX3, SOX30, SPAG6, SPDYE1, SPEF2, SPHKAP, SPINK2, SPINK8, SPMIP6, SPOCK3, SPP1, SPR, SPRR2F, SPTBN4, SSC4D, SSX1, STK31, STMN1, STMN4, STOML3, SUCLG2, SULT1C3, SYAP1, SYN3, SYNGR4, SYNPO2L, SYT16, SYT2, TAFA2, TAFA4, TAGLN3, TAS2R31, TBXT, TCEAL6, TCF3, TCIM, TCN1, TDRD12, TEKT3, TEKT4, TENM1, TET1, TFF3, TGM1, TIGD3, TKTL1, TLR10, TLX1, TMC5, TMEFF2, TMEM151B, TMEM235, TMEM45B, TMEM59L, TMPRSS15, TMPRSS4, TMSB15A, TP53TG3D, TP73, TPBGL, TPH1, TPSAB1, TRAIP, TRHDE, TRIM36, TRIM67, TRPC5, TSGA10IP, TSKS, TTK, TTR, TUBA3C, TUBA4B, TUBB2B, TULP1, TULP2, TXLNB, TYRO3, UGDH, UGT1A4, UGT2B10, UGT3A1, UGT3A2, ULK4, UMOD, UNC13C, UNC45B, UNC5D, UNC93A, UPF3A, UPK1A, UPK2, UPK3B, UQCRC2, USH1G, UTS2B, VAX1, VIL1, VSTM2B, VWC2L, WDCP, WDHD1, WDR62, WDR70, WDR88, WFIKKN2, WNT10B, WNT11, WNT2B, WNT5B, WNT7A, XCL1, XKR4, ZAN, ZBED5, ZBTB8B, ZC4H2, ZCCHC12, ZCCHC18, ZDHHC9, ZG16B, ZIC1, ZIC4, ZKSCAN2, ZKSCAN7, ZMYM1, ZNF124, ZNF208, ZNF221, ZNF23, ZNF248, ZNF287, ZNF345, ZNF420, ZNF569, ZNF570, ZNF571, ZNF573, ZNF585A, ZNF585B, ZNF599, ZNF607, ZNF711, ZNF728, ZNF730, ZNF780A, ZNF804B, ZNF821, ZNF829, ZNF850, ZNF875, ZNF99, ZPLD1
